Paper: PMC12606350
Gene lists read by software from the paper's tables and supplementary files (Rummagene). Names were converted to human gene symbols, whatever the organism studied; row order is not kept.

Column: 41467_2025_66090_MOESM9_ESM.xlsx-top-10_PyBo-C2T_in_human_cells-gene
Genes (9): GSE1, PPP6R2, TUBGCP3, LCMT2, WASF2, SUPV3L1, KDM6B, KIF11, GRINA
